Source: Rummagene, which extracts columns of genes from supplementary tables. Genes are given as human symbols even where the study used another organism, and not in the table's order.

Genes (75): ABCA5, ACOT4, AHCY, AK7, ANK1, ARHGAP22, ARMC3, ATF6, BET1, BOLL, BST1, CALCB, CAMLG, CCL28, CCM2L, COL9A2, CRADD, CTHRC1, CTNNBL1, CYP2J2, CYP7B1, DENND2C, DNAH1, DNAH6, DNAI3, EVC, FAM171A2, GCLC, GLIPR1L2, IAH1, IGDCC4, IL17D, KHDRBS2, KLHL8, LASP1, MAGI2, MAP4K3, MFN1, MRPS25, MTERF1, NCAM2, NEURL3, NFRKB, NMBR, PALS1, PAPSS1, PAXX, PKD2L2, PON3, POPDC3, PRKAB2, PRKAR2A, PSMD4, PTP4A1, RBL2, RHEB, SFRP4, SIGLEC15, SNRPF, SPATA18, STPG2, SYCP1, TBC1D32, TFAP2E, TRIM44, TRPC1, UBE2E2, USP18, WIF1, WIPF3, WNK2, YPEL1, ZBED3, ZNF223, ZNF777
Column: 13148_2021_1145_MOESM11_ESM.xlsx-Foglio1-Unnamed_6
Caption: more than 96% of probes (189 out of 196) exhibited relative hypermethylation (Additional file **11**)  Additional file 11: Table S3. Probes defining the methylation episignature associated with DYT28-causing KMT2B variants

Paper: PMC8359374
